Gene lists read by software from the paper's tables and supplementary files (Rummagene). Names were converted to human gene symbols, whatever the organism studied; row order is not kept.

Genes (30): IQCF1, MACC1, MTHFD1, MUC12, MUC16, MUC4, MUC6, NAPSA, NEK1, OR3A1, OR5K4, PCDHB12, PPFIBP1, PPIP5K1, PRAMEF1, RBMX, SHLD2, TAPBP, TAS2R31, TAS2R46, TOMM70, TTF1, WDR87, ZFAND5, ZNF10, ZNF229, ZNF470, ZNF616, ZNF638, ZNF716
Column: ISRN.ONCOLOGY2012-809370.pdf-2-CYP4F12
Caption: reported in Tables S1 and S2, respectively (see Supplementary Material available online at doi: 10.5**4**)  Coding mutations in the HPV-negative tumorALMS1ANKRD30AAQP7ATXN7L3BCLAF1CD52CEACAM5DDX11FAM103A1FILIP1HRNRIFNA7MUC12MYH1MYO5BNACANBPF3NRAPOR4C3OR52I2OR8J1OR8U1, OR8U8POU3F4PSG4RNASE7SPRR1BSYNGAP1TAS2R19TAS2R31TBX20TPTEZNF3ZNF543ZNF664ZNF799

Genes (34): ALMS1, ANKRD30A, AQP7, ATXN7L3, BCLAF1, CD52, CEACAM5, DDX11, FILIP1, HRNR, IFNA7, MUC12, MYH1, MYO5B, NACA, NBPF3, NRAP, OR4C3, OR52I2, OR8J1, POU3F4, PSG4, RAMAC, RNASE7, SPRR1B, SYNGAP1, TAS2R19, TAS2R31, TBX20, TPTE, ZNF3, ZNF543, ZNF664, ZNF799
Column: ISRN.ONCOLOGY2012-809370.pdf-4-Unnamed_6; ISRN.ONCOLOGY2012-809370.nxml--Gene

Genes (46): BTN2A1, CARMIL1, CELA1, CYP4F12, DUOX2, GUSB, HLA-DQA2, IQCF1, KYNU, MACC1, MTHFD1, MUC12, MUC16, MUC4, MUC6, NAPSA, NEK1, OR3A1, OR5K4, PCDHB12, PPFIBP1, PPIP5K1, PRAMEF1, PRSS3, RBMX, REN, RPS6KA2, SASH1, SHLD2, SIPA1L3, SLC7A8, TAPBP, TAS2R31, TAS2R46, TNC, TOMM70, TTF1, UGT2B10, WDR87, ZFAND5, ZNF10, ZNF229, ZNF470, ZNF616, ZNF638, ZNF716
Column: 809370.f2.xls-HPV-Unnamed_8
Caption: Click here for additional data file

Genes (50): ALMS1, ANKRD30A, AQP7, ATXN7L3, BCLAF1, CD52, CEACAM5, COL23A1, DDX11, FILIP1, HERC2, HRNR, IFNA7, KRT6B, KRTAP9-9, MUC12, MUC16, MYH1, MYO5B, NACA, NANOG, NBPF3, NIPA2, NRAP, OR4C3, OR52I2, OR8J1, PDCD6IP, POU3F4, PSG4, RAMAC, RASGRP2, RNASE7, SPRR1B, SYNGAP1, TAS2R19, TAS2R31, TBX20, TLCD3A, TPTE, TYMS, USP7, ZMYM2, ZNF28, ZNF3, ZNF429, ZNF528, ZNF543, ZNF664, ZNF799
Column: 809370.f1.xls-HPV--Unnamed_8
Caption: Supplementary Tables S1 and S2. The supplementary tables provide a complete listing of the mutations identified by our bioinformatics pipeline in the HPV-positive (Table S1) and HPV-negative (Table S2) tumor samples but not in the matched blood samples. This listing includes mutations found in both coding and non-coding regions  Click here for additional data file

Paper: PMC3530794
